Paper: PMC10578178
Source: Rummagene, which extracts columns of genes from supplementary tables. Genes are given as human symbols even where the study used another organism, and not in the table's order.

Column: ccid-16-2829.nxml--Target
Caption: up-regulated following the solar repair regime; 3.78, 2.98, 14.89, 5.09, 2.42, and 13.51, respectively (**Table 3**)  Gene Function and Fold Expression Change of ICAM1, MT1A, PTGS2, LCE3D, PPARD, and GM-CSF2ICAM1MT1APTGS2LCE3DPPARDCSF2
Genes (20): AHR, GRHL3, CLDN7, CASP14, PPARG, KRT14, FOXO3, KRT1, KRT5, NQO1, PANK4, NFE2L2, MT2A, CLDN1, GPX1, IVL, PPARD, MT1A, TXNRD1, CAT

Column: ccid-16-2829.nxml--3_91
Genes (21): BMP4, DSG3, MMP10, DCN, TNC, DNMT1, COL4A2, TGM1, COL1A1, COL17A1, DSG1, EDN1, DSC1, DNMT3B, OCLN, PKP1, VCAN, F2RL1, MMP9, MMP1, TIMP1

Column: ccid-16-2829.nxml--6_35
Genes (21): SMPD1, DEFB1, AQP3, PTGS1, TLR3, GBA1, IFNA1, IL6, IL1B, MITF, IL10, BAK1, F3, FGF2, PTGS2, VEGFA, IL23A, CSF2, BCL2, IL1RN, TLR2

Column: ccid-16-2829.nxml--Unnamed_0
Genes (6): ICAM1, PTGS2, CSF2, PPARD, MT1A, LCE3D
